Paper: PMC13737102
Source: Rummagene, which extracts columns of genes from supplementary tables. Genes are given as human symbols even where the study used another organism, and not in the table's order.

Column: 41467_2026_78407_MOESM4_ESM.xlsx-Canonical_Pathways-Unnamed_5
Genes (7): NOP58 MACROH2A2 MTA2 BICD1 UBXN1 NOP56 MACROH2A1
